Gene lists read by software from the paper's tables and supplementary files (Rummagene). Names were converted to human gene symbols, whatever the organism studied; row order is not kept.

Genes (48): PAQR7 SOX9 KRT18 FAM3D TH CD24 EGFR FXYD4 PIM1 UPK1B LDLR OVGP1 BNIPL PLA2G2F MUC1 HSD3B1 MAN1C1 TNNC1 KCNG1 SGK2 REEP6 PPL BNIP3 MAL OSR1 TAC3 GDPD3 SLC39A2 VTCN1 IGFL1 TLE2 ZNF486 ABCC3 IMPA2 KRT20 UPK2 SEMA5A ACSL1 LEAP2 EFNA1 HSD17B14 TRIB3 VGLL3 UPK3A KISS1 GATA2 NDRG2 PSORS1C2
Column: Table3.XLS-Sheet1-probes
Caption: Click here for additional data file

Paper: PMC9577248
